Gene lists read by software from the paper's tables and supplementary files (Rummagene). Names were converted to human gene symbols, whatever the organism studied; row order is not kept.

Genes (6): EXTL1, NFIA, LIPM, FRK, PYDC2, TBC1D19
Column: mmc2.xlsx-DMR-common_MnSCvsADF_ADFvsBMMSC-symbol

Genes (720): AQP11, MAP1LC3A, CELSR2, DUSP8, INKA1, ZBTB44, SLC10A7, DCLK1, MED30, EPHA4, NOL8, LAMB3, GDF15, ACTR1B, C1QTNF4, CST1, ZEB2, DHRS11, DPP4, LRRC75B, RANBP6, S100A13, FAM120AOS, RAI1, POLR3C, TOP1, CATSPER1, MOGS, AIRIM, PES1, EPHX4, BBS10, SLC66A2, DIRAS1, PIGS, MMP23B, CFB, DLK2, SHROOM2, CTSA, TAMALIN, TMEM42, RIC8B, SMPD1, DAXX, FAM124A, EFNB2, GNG2, TBC1D13, HOXB4, TP53I11, RHOQ, HAND2, TPGS1, BBS12, ROBO3, SBNO2, SYNDIG1, GALNT5, DAAM2, FAM107B, FAM43B, SPHK2, NR3C2, TNC, PER3, ARHGEF7, GUCD1, TMC6, RPS6KA6, GAS6, DUSP16, ARL17B, CLIC6, GSTA1, ETV5, TRIM25, COQ2, DMKN, PSME2, CYB561, BCAR1, SCARA3, HTR2A, POPDC1, POLG, CDC5L, RPS6KA1, CLDND1, COL8A2, HOXC6, IRAK3, RNF146, IL1R1, AKR7A3, COPG2, ICAM1, KRIT1, RXRA, ITPR3, ZNF185, NRN1, KRT8, ASB13, FAHD2B, ACOX2, NR1D2, PSG5, PTPRK, TMEM184B, INPP5J, WASHC3, HYAL3, LRRC8D, ANKRD29, SERTAD4, HNRNPC, TSPAN18, A2M, SNAI2, NIPAL1, CCDC184, DNALI1, ETNK2, RTCB, P3H3, OARD1, SELENOI, ABLIM1, WDR19, TUG1, BIRC3, CALHM2, HERC4, GJC2, SLCO4A1, TMTC2, PXK, UNK, ACOX3, SEMA3B, DIAPH2, TRIM39, HFE, DAGLB, PIK3IP1, BAIAP2L1, NDN, UBE2E2, PTPN13, RNF24, MAPK6, ATF5, CCN4, SLC25A43, MOSPD1, RIPK3, IL2RB, PSME4, AP1M2, WWC2, DCP2, SLC12A4, PYGB, ZNF428, TGFBR3, IP6K3, IRS1, AXL, TMEM259, HLA-A, RNF44, IFNAR1, ABHD14A, AGA, FKBP9, BPGM, IFT70A, PXMP2, GRIA3, KCNS1, WASHC2C, IGFBP6, IQSEC1, LZIC, AOPEP, ZNF792, LRP5, RNH1, ETV4, NAT14, FGGY, NCKAP5, ZFPM1, BSG, NEDD8, KLHDC2, KATNA1, CBLN2, SINHCAF, TCF12, FRMD6, ST3GAL6, CSNK1D, PTGFRN, PBX1, LAMTOR3, CDC50B, MOXD1, ABCA3, FSD1, FAM222B, MNS1, APEX1, GPAA1, GAA, UACA, PLCXD1, MFAP3L, H3-3A, SLC46A1, HSPB2, SPON1, SRPX2, COPS7A, C12orf56, TSC22D4, TGFB3, CDCP1, ZNF83, KBTBD4, FAM131A, GNPTAB, C1S, PPFIBP2, GTF2H3, CHCHD10, ADCY6, SORT1, TNP1, MFN1, TEAD4, PLK3, GPX3, IL17RA, AFF3, SFXN1, ARSG, TSHZ2, SLC22A23, ASGR1, UGP2, STK17B, SAMD14, AP1G2, GRK6, CMSS1, TRIB1, TMEM214, RNF145, CDIN1, KDSR, ORMDL3, LCAT, STX18, STRADB, DLC1, LRRC58, B3GALNT1, NR3C1, RRAD, HOOK2, CALM2, POMZP3, PLPPR2, FRMD5, HSD17B1, MSC, CRACR2B, SLC35D1, LYSMD1, TLE4, ERLIN1, CHN2, TLE1, COA1, TP53INP2, PFKFB3, PPTC7, CACNA1A, RPL37A, RIDA, OCIAD2, RARB, MAP4K2, PHACTR1, OR56B1, SMPDL3A, BMP1, CZIB, CSPG4, PACSIN3, CCDC50, TPCN2, FZD4, SLC6A6, OLFML1, ELOVL4, TPRG1L, SVEP1, VSTM4, SPTLC2, RNF10, RBPMS2, AKR7A2, NAT1, ZCWPW1, DDX47, ACVR2A, NFKB2, PLIN2, ZYX, CD68, EN1, PANK4, TSEN15, MYCBP2, TMEM54, WDR70, TRAPPC14, TARS3, CYGB, DUSP23, FBXL8, DLGAP4, PRDX6, TRAF3IP2, IFT27, ZNF135, NFX1, PTCD2, SOX18, CSRNP2, CD74, CST6, NOB1, HMOX1, IL27RA, HIP1R, TEX264, INO80B, MIER2, CHST14, PAPOLA, MGST1, GON7, ATP2C1, ROGDI, PHETA2, ADGRA2, TEN1, ERLIN2, LPAR1, HMGA1, B3GNT8, STAT2, MLF2, RRP12, OLFM1, B3GALNT2, PRMT2IP, FIBCD1, CITED2, DLL3, PLCL2, CBR1, AFAP1, INHBB, YBX1, CEP162, ANKRD13A, TBC1D22B, CELSR3, PLEKHG4, LPAR3, SERPINB1, GAS1, NANS, RUFY3, OSBPL8, TTLL1, SERP2, SOD2, RNF144B, OSBPL3, UBR3, MYOM2, SLC39A8, SSBP3, TAF7, KIF13B, TMEM150A, GNA14, CCDC74A, CDH18, CPA4, CD99, HEPH, DPH5, PPT2, DTNBP1, PNPO, DBNDD1, PEPD, RCC2, NDFIP2, ACP3, CTIF, BCKDHB, FAM110A, RSU1, SGMS2, MAFB, TMCO4, UST, DUSP7, CLSTN2, ZFP36, FAM3C, SGCD, EVA1C, RIPK2, STEAP2, XG, PAX9, NMI, FGL2, TMEM158, CARD10, CALD1, HVCN1, ANTXR2, CSDC2, COG1, GYPE, IFI27, ILK, THEM4, TMEM47, TMEM126B, IFT52, FZD9, CAMK1D, TAPBP, LRRC38, BOK, LAMA2, CARD19, TXN2, PRDM1, CYP27B1, MEIS2, PLCG2, SHB, KRT16, XYLT2, FLRT2, BCDIN3D, PLAA, RASGRP2, EIF2S1, IL20RB, GPC1, DRC9, LEMD2, NEK1, FBXW7, GALNT12, CD47, AIF1L, FBRS, PLOD3, CRADD, PRMT6, MRPL15, FBLN2, ZNF239, IFFO2, CEP15, ADA, OCRL, HOXC5, GALK2, JOSD2, TCL1B, BOD1, MED11, KIDINS220, HTRA1, CILK1, GLIS3, ACY1, PKDCC, REEP2, LUZP1, HENMT1, PITPNC1, UBASH3B, SPRYD4, QPCT, FCSK, FGF7, NETO2, ODF2L, SNX5, TCTA, C1QTNF3, SLC24A3, PLAGL1, SFRP1, SLC44A3, KCNJ8, MFAP4, ATP6AP1, NINJ2, APOLD1, LMOD1, CCL5, SLC22A17, RGL2, PLAUR, DEPTOR, CDC42SE1, DCP1A, HLA-DMA, NAGPA, LMLN, MYL9, IRAK2, POU2F1, CHCHD5, BSDC1, STAG1, SLC22A5, FBLN7, BCL2L10, GALE, PTPN1, KIAA2013, MEST, KRT80, LPCAT2, FUZ, RDH11, ALDH7A1, LYN, ACTMAP, SRF, NPRL3, EXOC6, ADK, UBE4B, LARS1, LRRC8A, SARDH, MT1M, ARMCX6, TXNIP, TSPAN15, CITED4, TMOD2, TENT5B, ACVRL1, ABI2, TBX18, VEGFB, KITLG, PECR, PELO, TMEM52B, MAP3K20, TCF7, PHF14, MPC1, QNG1, SH3BP1, CERS5, SNX29, BTRC, SLC16A4, NUDT2, BEND6, TAF10, CYP27A1, DPYD, SLC26A6, TUBA4A, MIA3, MARK3, TGFB2, HIGD1A, ARHGAP24, FAM170B, LIMS2, THG1L, VASP, PRXL2B, SNX11, SFRP2, DBNDD2, ACTA2, CNRIP1, EXOC1, PIK3C3, GALNT6, ZNF689, ERRFI1, PNPLA6, SLC9B2, GNL2, COPZ1, RAB33A, SOD3, EEF2K, RPAIN, P2RX5, ACAT1, CCNJL, MMP10, WIPF1, PDIA6, SLC25A17, CH25H, DNTTIP1, TST, GTF2IRD1, VWA1, FBLIM1, DYNC2H1, SLC39A3, ITGA3, POMGNT1, RGMA, SWT1, SH3GLB2, IPO7, PTRH1, PTAR1, RAB11FIP1, CAP1, TMEM140, SH3TC1, TBX2, MNAT1, NMNAT2, COX19, SIPA1, WWC1, PTN, LCOR, FMOD, NRP1, PROCR, ARSJ, TFAP2A, NUDT19, NEFM, SPOCD1, KCTD13, ADAM19, ST6GALNAC3, CHST15, IFT38, PTPRN, ACOT7, ANO4, NET1, SASH1, LYPLA2, ZBTB42, KREMEN1, ZNF286A, C3orf70, MLLT10, SP100, TCIM, KAT5, DGAT1, GPR162, CRYZ, SGSM3, SLC27A3, PICK1, TJP1, MARCKSL1, NENF, SH3BGRL2, USB1, SH2B3, CNOT6, GDI1, SLC35E3, COTL1, ZNHIT6, EPB41L3, PI16, MTMR3, CTSH, MAP6D1, HSPB6, ZNF365, SEC14L1, PRAG1, GSDME, DRAM1, AKR1B1, CNN1, BMP4, ZNF106, TRAF4
Column: mmc2.xlsx-Expression-unique_hADFvsMnSC-Differential_Expression-unique_hADFvsMnSC

Genes (406): TRIOBP, MAOA, MIOS, IVNS1ABP, MKKS, STAT5B, MCM7, CLBA1, SMARCB1, SNRPB, APH1B, DARS1, MAPKAP1, SLC35F6, IGF2BP3, BTN3A1, PTDSS1, C11orf87, EML1, PLCD3, MOSMO, PGM3, YARS1, WDR83, NARF, GLIPR1, ITGA8, NUMBL, MTA2, PPP1R10, FOXO3, TNS3, SLC15A3, SH2D5, TMEM134, SELENOO, FOSL1, CARS1, GARRE1, ISG20, F10, ZNRF3, THRA, TIAM1, SMTN, PLA2G4C, LDHA, ADRA2A, ANKRD35, IFI6, SPINT2, POLR1F, FTSJ1, GSTT2, UIMC1, SPRYD3, RFC3, AAMDC, SLC25A36, CENPA, ARHGAP20, RAB4B, VTI1B, IFI27L1, ZFP37, TNFAIP8, MPP2, NID1, PIM1, TOMM34, LRRK1, MX1, APOE, EDNRA, IGFBP4, NPAS1, EBF3, WDR18, LY6E, ARB2A, KCNK6, GSTT2B, LGMN, PAK1, CLTB, CPS1, RRAGA, TSPO, VCAN, CENATAC, RBL2, ALKBH7, PFKL, RANGAP1, SHROOM3, ST7, DACT1, HEBP2, RAP1B, EDEM2, VGF, WDR45, CALHM5, BACE1, FDPS, POFUT4, PIWIL4, IARS1, CBX6, IFI44L, FHL3, GDE1, RORA, GTPBP2, PARP8, PLPP2, BAMBI, NFKBIB, ECM2, ZNF516, GBP2, BCL6, NRG1, FRS3, HSPA1B, B2M, TRPM4, SDAD1, TRAK1, HSPA12A, LPIN1, CTH, GPR176, TARS1, COL1A2, CDC42EP3, TNFRSF1A, POLR2E, TENT5C, GCA, CCDC97, RIMKLB, CCT8, DKK3, PPBP, SPRY1, ABCA7, ADGRL4, TBL1XR1, ATXN7L2, SYNGR1, RIMS1, INA, TRIB2, P2RY2, TENM4, DENND3, YIF1B, SHMT2, GMPPA, SPA17, GATD3, TADA3, PFN2, SIT1, ATP1B1, DHCR24, RNF122, E2F6, EIF4EBP1, PRDX4, LDLR, CALU, PCID2, BBS2, MVD, RCOR3, ZNF334, TMEM268, TXNRD2, NCAM1, KRT14, SLC39A1, MARCHF4, WNT2B, LUM, KHDRBS3, KCTD18, LYPLAL1, PCNA, ZNF395, ZNF25, ITPKC, PPP1R3C, CSH1, PNMA2, AGTR1, PIK3C2A, PPM1F, TMSB15A, CRLF1, NDC1, NFATC4, CLPX, CALR, ZFR, OPLAH, IFITM1, PABPC1, UBA52, ATP6V1E2, HACD1, MUC1, TTYH3, ARHGEF6, MTHFD1L, IFIT2, MMP11, ELOB, ULBP1, VSIR, HNRNPA0, COQ10A, SKA2, ADORA1, EOGT, EPRS1, SH3GLB1, SIPA1L1, CCT4, PTX3, PYCARD, UHRF2, PREP, ADPRM, HOXA4, PDPN, ZCCHC7, CAVIN2, TERF2, SH3BGRL3, CASP2, ROMO1, TGFBR1, PSG4, CDK5R1, ADGRL2, LYRM4, ATP1B3, SLC41A2, MYLIP, ID3, NOD1, BEX1, DUSP3, GCHFR, SMG5, CSTF3, SNAPC1, MTSS2, TCP11L1, GOLGA5, SMAP1, DSP, DYM, INPP4B, CFAP184, RAB43, PRKD1, CORO7, GPR3, CDC42EP2, CNN3, ELP2, SIM2, TOX2, FAM89B, F2R, FGF9, PARP14, H2AC20, ORAI1, C12orf76, XPNPEP1, TSR2, BNC1, ATP5MF, TEX2, PPIC, ARRDC3, ZNF419, GLG1, PLCH2, C1orf53, HLA-E, LIN7B, LDB2, NTM, WSB1, VAC14, XPOT, ADCY4, CNOT6L, SERPINE1, ADAMTSL4, PGF, PTDSS2, GADD45B, TPK1, TPM1, RBCK1, PRPF6, MATN3, STAT1, CEP170, IRF2BP2, NICN1, BTBD2, MRPS7, PRRT1, ARHGAP44, GPX8, CKS2, ABHD12, RARRES2, B9D1, ABCA8, ATP5MC1, PDE1C, HCLS1, CDK14, GSTM1, MAN2A1, LIPA, GYPC, KANSL2, LOXL4, NOC2L, DUSP6, PDGFRL, TRPC4AP, THBS3, EPM2AIP1, DHCR7, CASD1, EWSR1, COQ3, ZNF621, MBNL1, TMEM256, FAM241A, RWDD3, NRBF2, KCNE4, SOX9, TBC1D8, RASD2, AZI2, DSTYK, PLCD1, TAF9B, KLHL35, RRM2, EBP, FCMR, GSTM3, SCMH1, EIF2B5, DCAF6, PAMR1, TYRO3, COL11A1, E2F7, BHMT2, LBH, RGCC, ATP13A3, HSPA8, SLC29A1, PABPC3, CCT6B, SLC3A2, PPIL1, ATP8B4, EEPD1, GSTT1, METTL22, DNAJB4, NEMP1, SEMA5A, CASP1, DENND5A, CFAP97, KDM3A, PRR7, ASAP1, PIGU, AKAP13, PSMB8, TFG, TBL1X, RNFT2, IRF1, PHF20, DNAJC15, HNRNPA1
Column: mmc2.xlsx-Expression-unique_MnSCvsBMMSC-Differential_Expression-unique_MnSCvsBMMSC

Genes (418): SSR3, PKN1, ZNF653, NEDD9, C18orf54, SFXN5, KRAS, HNRNPUL2, CDC25B, SIK1, P3H4, ALOX5AP, TP53RK, MEX3C, CLSTN1, CLPTM1, TNFRSF25, ARB2A, SULF1, MTHFD2L, HINT2, COMMD4, CTNNA1, TRAPPC2L, DDX54, PGM2, KLK1, SELENOS, GAS7, HPSE, HSPA5, PGGHG, HK2, LGALS3, CYP2R1, INSIG1, MAP2K1, HDGF, C4orf46, CNTNAP3, XXYLT1, NEU1, METRN, CCDC89, C5orf24, EHMT2, STARD3, DFFA, ANKS1A, P3H1, LYSET, PCLAF, RHBDL2, MYOZ3, RUSC2, MACROH2A1, NDEL1, PRPF19, STX3, HSF1, POLA1, CHAC1, NCKIPSD, EEA1, RABGGTB, TAF6L, HDGFL3, BARD1, RAB23, ALDH18A1, TMEM255B, FICD, APPBP2, NPPB, PLS3, RPH3AL, PMVK, ARMC6, SDC1, ZFP36L2, PPP2R2B, SLC5A6, ZNF827, FIRRM, MAPK1IP1L, PAPSS2, IL13RA2, SIRAL1, RIPOR2, ITGA11, MSL3, KIF20B, SLC1A1, B3GNT2, DNMT1, CHMP1B, P2RY11, RPIA, MSRA, CTSW, TMEM147, ACAD9, EGLN2, CHD2, SENP7, TVP23B, SDSL, MICB, H2AX, CCDC34, CHIC2, STT3B, FAM111A, ASMTL, PRAF2, KCTD11, NUAK2, MAST3, TEX10, PCYT2, ZBTB21, C1orf198, ZNF518B, RAB7A, RBL1, TRPT1, CTSZ, KIF20A, FCHSD2, PSG9, TSC22D3, XBP1, PRORP, PGM2L1, HNRNPDL, CAD, GNG12, MEX3A, FLYWCH2, PLXNA2, ZNF511, TRIM7, GK5, PALB2, CTSL, RBM39, FOXRED1, AHNAK, ASF1B, SLX1B, LMNA, RBMS1, GLE1, FOXO1, FAM174A, STK32B, ZNF593, ITPA, ANKRA2, SLC35A2, SEC24D, SIGMAR1, PCDH18, DCTN1, SYPL1, EXOSC2, KIF15, CMPK1, LMAN1, SEC24A, ODC1, PEBP1, NEK7, GAS2L3, AP5Z1, EIF4A3, DVL2, STYXL1, DDX39A, SLA, CHEK1, PTRHD1, TMEM117, CLEC2B, TSHZ1, ZDHHC17, BMP2K, MASP1, FLCN, PRRC1, ANKH, CDH15, FNDC3B, SAP130, HSPA13, RAVER2, NR4A1, AKIRIN1, NAT10, MGME1, GOPC, APOD, NCR3LG1, BIRC5, KIAA0586, SEC14L2, IGFLR1, CCN2, INO80C, PEX13, CPE, TPP1, MCM8, CPNE1, SCHIP1, KHSRP, CHSY1, DPYSL4, SPEG, CSAD, RNASEK, FNIP1, IMP3, SWAP70, TMEM160, SPOCK1, SPC24, CTTNBP2NL, MTHFD1, TUFT1, MCOLN1, CCDC137, WDR81, NAPB, TEDC2, SMIM29, GPS2, TSC22D1, CNIH3, TYMS, POLR2L, GRAMD1A, SLF2, MSRB3, SLC25A19, CALML3, DPYSL3, PRKRA, TMEM38B, GOLGA8B, KLF2, C9orf40, HDIP1, FAM217B, THOC6, PLAAT3, LMNB2, RAB4A, MARCHF5, AMOT, PI4KA, RPS6KA4, NFE2L1, CREG1, RAB29, CD151, AR, RNF41, TUBGCP2, SHCBP1, RAPH1, CDK5RAP2, ADISSP, ISCU, CHCHD6, ERCC6, FAM114A1, MCM4, FADS3, EPHA3, INCENP, RHOB, MAP6, ATF3, FANCI, FLOT1, SIAH2, CLTCL1, COL12A1, HSPG2, KIAA1191, ASPHD2, PGAM4, TLN2, NFIL3, FANCG, NSDHL, SIX2, STX12, DOCK2, SAC3D1, TMEM192, ATP6V1G2, NAV2, TEK, REEP6, GFPT1, HOXA2, CRELD1, CSTB, DSTN, ANGPTL4, CYSTM1, NUP37, PIGA, RGL1, UQCR10, S100A6, SUSD6, MTAP, PROSER2, PIK3R1, PEX7, SETDB2, GRK2, TET1, ATP23, RWDD2A, FLG, BLTP3B, MED28, FAM13B, NIPA1, KCTD20, LMCD1, CLHC1, RRP36, CSNK1E, HSPBAP1, TIMP2, TMEM45A, RSF1, CLN3, POLD4, PTPRG, MEF2D, TMEM62, FOXM1, EGLN1, GINS4, RRAS, PKN3, HSPA14, CNDP2, RALA, NTF3, CRY1, SEC23A, FIP1L1, GGA3, OSGIN1, UGGT2, ZNF638, RNF217, RUSF1, ARHGAP19, HEATR5A, DPY19L3, GEMIN6, KDELR3, UBXN2A, HPS1, LIF, GOLGA8A, EIF1, MVK, COA7, GON4L, VEGFA, E2F2, BRD8, CIZ1, CENPP, NADSYN1, DCBLD1, C1orf52, INTU, CSF1R, PLEKHA4, TM4SF1, G3BP2, ARFGAP1, AHI1, ATP6V1B2, DNAJC8, PLEKHA3, DVL3, COMMD7, PDGFD, MCM2, GPSM2, EMILIN2, WDR76, CLCN7, LRRN3, ALKBH5, FHL2, ANGPTL2, IMMP2L, HEG1, PCED1B, HERPUD1, ITGAV, ITPRIP, MCMBP, TP53, HINT3, CYBA
Column: mmc2.xlsx-Expression-unique_hADFvsBMMSC-Differential_Expression-unique_hADFvsBMMSC

Genes (573): HSD17B11, FHOD3, MRPS33, KLF4, DTWD1, STAC, URGCP, CRTC3, MOCOS, VAX2, HSPA2, TIPE3, ST3GAL5, RBP1, TSPAN14, LACTB2, CTDSPL2, CGA, C1R, PRRX2, RECK, MBOAT2, DOCK7, RELB, STAP2, CYFIP2, PIM2, CD163L1, MAP3K5, TMEM43, ABCB1, STAT4, NT5E, BASP1, KCNH2, NUDT18, LAMA5, DCAF7, HOXB2, SCARB1, MID1, CAMK1G, TSHZ3, ZFPL1, CIART, PNKD, MLPH, CYP1B1, CD9, SSBP4, ST6GALNAC5, GNB5, HERC6, TIAM2, ADAP2, UBASH3B, ZBTB46, NFASC, WFDC1, CCNY, CHRM2, HOXB3, HSPH1, RITA1, URI1, YPEL3, DSE, PI4KB, CEMIP2, NPAS2, CAT, KLHL18, CROT, NDUFA3, SUSD2, DOK5, EML2, PCK2, TK2, WDR4, SLC20A1, TNFRSF21, CCDC14, ASNS, PTGER2, ASNSD1, DUSP18, RAB11FIP2, WT1, DDIT4, ADD3, TNFSF4, DIPK1A, CABLES1, AP3S1, METRNL, KLHL29, PLD6, HES5, SPG7, NRGN, MRPS6, TMEM51, GFPT2, GCNT1, H4C12, LOX, BTN2A2, ALDH1L2, ZSCAN9, LCLAT1, SGIP1, POGK, CCDC74B, SNRPF, CARD16, PALMD, SNX30, GPR37, F2RL2, RTL10, VCL, FOXD1, CTDSPL, ST6GALNAC2, HPS5, PCOLCE2, WFS1, ICA1, PJA2, NKX3-1, CNIH2, IRX5, ABI3BP, MSI2, CYB5B, NDRG1, MRPL35, BTBD3, PLSCR4, CA12, ITGB3, PHYKPL, CPQ, DMPK, LSM10, SLIT3, KRT17, TACC1, PNCK, FOS, FAM131C, STK40, PLAGL2, MITF, ARSB, DOCK6, CUL4B, FARP1, ROR1, PIP5K1C, SERPINE2, SLC22A23, TENT5A, MBOAT7, ATL1, SNUPN, BMI1, SETBP1, PHLDA2, PRXL2A, PPP3CA, MB21D2, ESAM, CEP41, CUL1, GPSM3, TULP4, MAGEE1, TNFRSF6B, STARD10, TBX3, CIB2, MMP2, PRSS3, IGFBP5, ADCY7, SMAD6, ID2, HLA-C, NFIX, LTBP1, TESK1, MYPN, NUPR1, COL6A1, PPP1R11, HOXC9, RHOU, SOX13, LYST, FYN, MFSD1, MFSD12, HTR2B, ARHGDIB, PLCG1, HSD17B8, SERINC3, SLC20A2, BMP2, SLC7A4, PHETA1, FAM241B, PTPRM, C1GALT1, IL17D, LSAMP, PDLIM4, VDR, TAP1, LRCH4, CTC1, FILIP1L, ISYNA1, S100A10, GREM2, COL16A1, B4GALT5, FAP, MSLN, FAM162B, ADAM23, ITGAE, TMEM131L, ACOT2, ANXA3, SPTBN1, ECE1, ADAMTS2, NPW, COL6A2, EVL, OGFRL1, INMT, MAP3K7CL, MIPEP, RBM24, DENND2A, CABIN1, COMP, GPC4, ITGA6, PIK3CD, C1orf115, VPS37B, JAG2, HID1, ETHE1, UCK2, RAET1G, PRRX1, SYTL2, CYP2S1, MDFIC, TMED10, ACTG2, CADM1, OXTR, ZFHX3, MRPS24, FOXF1, HLX, ZNF462, RAB36, PDE9A, SLC7A11, CBLN3, PLAU, CLDN7, FZD1, AUTS2, AGAP3, HAS2, TM7SF2, PARP3, EYA2, TOP6BL, IRAG1, SEPSECS, RNF187, PHGDH, ITPRID2, HOXA11, CACNA1H, SESTD1, CACNA2D3, IFTAP, AFAP1L1, NNAT, TGFBR2, MGARP, GAB2, MRPL45, DMTN, ADGRG6, GJC1, GIPC3, COL18A1, DNAJA1, NDUFC1, COQ8A, CD44, CPED1, PLPP4, TRIB3, RMND1, SNTA1, NDNF, CNNM1, ACTN4, YJEFN3, FAM110A, FAM24B, AGTPBP1, PHKA1, CAP2, NGF, RBM38, ARHGAP4, SLC5A3, MCUB, MMP12, CTHRC1, ZSWIM5, GLRX, CNRIP1, LAG3, C1orf159, GPC6, ACAA2, MYO18A, ZFPM2, DHRS3, C1orf21, IFI44, CYBRD1, CXCL12, HSD17B2, CD82, ENKD1, RPS6KA2, MYLK, SSTR1, F2RL1, IGF2, NLRX1, CLEC16A, UCN2, CACNB3, KCNN2, ISOC1, FOXL2, ETS2, ZNF513, LRP1, GATA2, EPHB4, PPP4R4, REN, RTN4R, MN1, TENT4A, CDH11, NFKBIE, SLC7A2, HOXD10, SYPL2, CAND2, FBXO2, L1CAM, TBC1D24, JUP, MYO1B, PKIG, ELN, SOX15, HIF1A, FOXF2, MFAP5, CLDND2, PRKCZ, WNT5A, PDE8B, SGCE, ARHGAP25, DPF3, VAT1L, FHDC1, GNG4, PSAT1, LMO7, CAV1, PITX1, BTN3A2, ABL1, HMCES, DIO2, SLC16A5, MTARC1, NES, COL4A5, CTSC, ATP9A, TGFBI, UQCRC1, NARS1, GBP4, WARS1, TSPAN3, GGACT, DUSP5, CCDC80, DDAH2, PLEKHG3, SLC35F3, HSPB7, MGLL, HOXD11, RBPMS, WDSUB1, NEDD4L, KYAT1, PRSS12, TAP2, ARK2N, MGAT3, ODAD2, FNBP1L, LITAF, KISS1, CCDC81, WBP1L, HLA-DRB3, OTULINL, LCP1, LTC4S, GRP, CTSV, ITGA1, PCDH7, PSG1, CAPN2, PSPH, SLC38A5, TOR4A, ITGA2, VOPP1, GAL3ST4, ITGBL1, MXRA8, ADPRH, ARHGAP10, MEIS1, CRYAB, RAMP1, BMPER, TMEM26, NR2F2, SEC11C, STRA6, JDP2, DNAJA4, HES4, RAP1GAP2, PDGFB, STN1, ZNF154, ARPC5L, CORO2B, ANKRD6, MAPKAPK3, KCNMB4, ZFHX4, PPM1K, ABHD4, CCND2, DPY19L1, MARCKS, ERMP1, CFAP300, PSMA5, SLC45A3, AGRN, NDUFA7, EBF1, SERTAD2, ADAMTSL1, ADM2, IRX3, GLA, ARRB1, HLA-B, BICC1, HOXB7, TRIM44, CEBPD, NFAT5, SLC43A2, COPZ2, PLAT, SLCO3A1, ANXA2, STK4, PPME1, EPDR1, KIFAP3, HOMER2, IL24, ROMO1, ARID3A, AMD1, ABLIM3, UBALD2, PDE7B, CLDN1, NIPAL4, KCTD12, SEMA6A, AJAP1, IFI16, SHANK3, NIPSNAP3A, TSKU, BDKRB2, MGP, BEND7, TNFRSF11B, TMEM40, SKAP2, PLAC9, CADM4, THSD4, CBL, TSPAN9, PSTPIP2, EHD3, ISG15, MYC, MTURN, TCEAL4, JAM3, HLA-F, WASF3, MYL5, PDRG1, PTMS, SFRP4, PDLIM1, DENND2B, PLCE1, PTGIS, KAZALD1, PRUNE2, SIRPA, SEPHS1, ASAP3, ZMYM6, MAP3K11, SH3RF3, AAAS, CDKN2A, DOCK10
Column: mmc2.xlsx-common_hADFvsMnSC_MnSCvsBMMSC-Differential_Expression-common_hADFvsMnSC_MnSCvsBMMSC

Genes (283): GALNT18, SLC2A1, EMP3, RPP25, AKR1C4, FBXL5, NINJ1, PDLIM5, ITGA5, TMTC1, LYPD1, RAB3IL1, AP1S2, HBEGF, AMDHD2, ASAP2, PHACTR3, ZSWIM4, GABARAPL1, VAMP2, HOXB6, PGRMC1, PRXL2C, EMX2, NTNG1, POFUT2, CLTA, IDS, GALM, KIAA1671, BTN2A1, TFAP4, PLEKHM1, HOXA6, CRIM1, PRKCE, BCHE, RNF115, SELENOW, GPNMB, OSR1, PPP1R13L, CENPV, CDC14B, CD24, PAWR, CTNS, CCN5, VAT1, DOK6, KMT5B, FBXL2, PODN, TTC13, PDE1A, PIERCE1, DNAJC13, CHI3L1, ENG, BRI3, KDM5B, LRP4, MED14, FBLN5, RCAN1, PGBD3, SRPX, EMP1, RSRC1, DACT3, FST, ATXN1, FERMT2, TRNP1, RPRD1A, TP53I13, CUBN, PDGFC, FAM110B, RSPO3, CERT1, SLC61A1, CDK4, ZNF550, WWC3, G0S2, FAM149A, LRP3, EXTL1, DCLK2, PPP1R13B, TANC1, SRGN, FGF11, MCAM, IGFBP7, NFKBIZ, BDKRB1, PLOD1, KRABD3, TBC1D2, KRT18, CD2AP, GTPBP6, RCAN2, SGK3, CSRNP1, MYO1D, PLEKHF1, FASTKD2, MLLT11, SLC43A3, HOXA10, HOXB8, ACTRT3, P3H2, FAT4, NUAK1, ADAMTS6, RRAGD, CSRP1, GABBR2, PHF10, COLGALT2, CDC14A, LRRC32, SNX21, CFD, C8orf34, TNFAIP1, RASSF7, AGT, HSD3B7, SULT1A4, JAG1, PBX3, APLP2, RRAGC, PMP22, ZNF536, C1QTNF5, LGALSL, TEAD3, CCDC51, EMC1, RNF144A, TWIST2, ASB1, INKA2, GBA1, CFH, GNPDA1, CCT5, SLC44A1, TNFAIP2, MMP23B, KCNJ2, DAPK2, TMEM70, EEF1A2, SPATA18, IL32, STARD3NL, LRRC17, SCG2, SEC23B, PROS1, HCST, TMEM119, CNTN3, SRPK2, LAMTOR1, SYN1, PLCB1, ZNF385D, VAMP5, PPP2R5B, HOXB5, TGM2, SBSN, ARHGEF17, ZNF609, SYT14, LHFPL2, PGAP4, RGS4, SPSB2, OSBPL10, TMBIM4, MSX1, USE1, SERPINF1, BAIAP2L2, NRIP1, KHDC4, OSBPL9, BST2, OLFML2B, FRMD4A, TES, ABHD14B, EIF4E3, FLT3LG, JARID2, ACSS1, PPARG, HOXA9, SP110, SLIT2, NFKBIA, MTUS2, NAGLU, CUX1, LGALS3BP, NKIRAS1, LPXN, EPHA2, SLC7A8, ZNF274, ARHGEF25, STAT6, MICAL2, STMN2, SCPEP1, ARMCX1, FBLN1, GAPVD1, MYH9, DBI, DUT, AHNAK2, CYB5A, CPEB1, SLC16A3, SH2D4A, OPN3, DYNLT3, ULK1, GLMP, COL4A2, NTN4, EFHD1, PHLDB2, TDG, ANPEP, STOML1, TLR3, ROR2, FES, EPOP, ARHGAP45, COL4A1, CTNNAL1, CTSK, RAI14, STEAP1, PRKCA, INSYN1, PFKFB4, IER3, HS1BP3, BOC, KCNS3, SETD7, DNAJB9, DDIT3, SFT2D2, PRTFDC1, IL11, DGKD, CDRT4, BRSK1, PHYH, GLI3, GALT, SPECC1, REV3L, OLR1, HABP4, TNIP1, PVR, PTPRE, IRS2
Column: mmc2.xlsx-common_hADFvsMnSC_hADFvsBMMSC-Differential_Expression-common_hADFvsMnSC_hADFvsBMMSC

Genes (220): GALNT10, TRH, ERO1A, P4HA2, TPI1, KCNG1, RARRES1, FNDC1, BNIP3, EGFLAM, BCL3, SCX, ZMAT4, CUTA, ARHGEF19, GALNT1, DDX60, AHR, EVA1B, KCNIP3, HEXB, COL13A1, PTGER1, NR4A2, ZNF423, MIF, BEND5, PDE4D, TMEM97, TNFAIP3, KRT81, STK26, HOXC10, RCN3, BST1, THUMPD2, SLC41A1, SERPINA3, TMEM60, PTH1R, FDX2, AOX1, ADM, PRR5, BHLHE40, FSTL1, CPZ, PKIB, SCRG1, SLC1A4, CCL2, TMEM59L, SORBS2, SMIM14, ALDOA, CISD1, MMP3, CDK6, HMGCR, SGTB, SLC16A9, CPXM1, FHL1, PPP1R14C, STK39, GMPR, APPL2, SCUBE3, TMEM106C, HILPDA, LTBP2, CD1C, PPM1D, GPT2, VMO1, HHIP, NR2F1, PLEKHH2, TOX2, NUDT14, SNX8, VLDLR, ESM1, CCPG1, S100A3, P4HB, AKTIP, CHSY3, DUSP2, FOXP1, COL5A1, SPAG4, ENC1, POR, CDH2, SEL1L3, ACAT2, HOXA5, FAM162A, EXT2, NPC2, DCHS1, CLMP, INHBE, COXFA4L2, NT5C3A, PRSS53, ENO2, NGEF, SLC38A2, LMO4, ATP6V1C1, LOXL3, CGB1, GXYLT1, NRXN2, DPM3, FLYWCH1, SOBP, CRIP2, PRKCH, KAT2B, SMIM3, NAV1, VTN, RIOK3, TDP1, SQSTM1, ANXA8, PDLIM3, SGPP1, FLRT1, ULBP2, SLC35F2, KRT86, CA9, POLM, MRGPRF, QSOX1, ATP11B, SPON2, NABP1, GPI, MXI1, HAS3, SNX25, INSIG2, C17orf100, ALDH1B1, FOXC2, MXRA5, ADARB1, TMEM205, STK38L, SLC4A4, PTP4A1, FOXRED2, PYCR1, TBC1D17, UGDH, SELENOP, CAMK2N1, KLHL13, AK5, GYS1, HAPLN3, KLF9, MEDAG, CHLSN, EDIL3, ACLY, C5orf46, CDKN2B, BDNF, LAMTOR4, TPD52L1, AEBP1, ENPP1, PENK, SERPINH1, SLC7A5, IL6, HSD17B14, CDKAL1, CDH13, BCAT1, HRCT1, L3HYPDH, SIDT2, MTHFD2, SEMA3A, NOTCH2, HAPLN1, PGK1, CMKLR1, PKIA, JADE2, TM4SF20, P4HA1, IFIT3, EEF1AKMT3, APCDD1L, C1QTNF9B, SEMA7A, MPI, NECTIN3, MATN1, NPR3, QPRT, PC, LIMCH1, DLX1, PPFIA4, PGP, FPR1, POSTN, KLHDC3, RIN2, SMYD2, HAS1
Column: mmc2.xlsx-common_MnSCvsBMMSC_hADFvsBMMSC-Differental_Expression-common_MnSCvsBMMSC_hADFvsBMMSC

Genes (83): PLPP3, RHPN2, LXN, GLS, AMPH, IGFBP3, PTGS2, NNMT, CERCAM, SLC25A4, PGM1, SMIM43, GPRC5A, ESYT2, CAPG, SLCO2A1, BAALC, COL7A1, OSR2, ACYP1, LRRC15, FBN1, HOXC4, PITX2, TMEM245, TUB, AKR1C3, ALDH2, SNCAIP, MAP1B, MBOAT1, CMKLR2, ENPP2, TFAP2C, HOXC8, SIK3, OLFML3, NECTIN2, ALDH1A3, NPR3, SUSD3, NXF1, RENBP, COLEC12, NREP, FJX1, PLOD2, MAN1C1, ANKRD37, RASD1, CARD9, S1PR3, FN1, RND3, TBX15, FZD7, IL11RA, NOTCH3, ANXA5, LGR4, EFEMP1, PEAR1, PTGES, AXIN2, TMEM132A, CLDN11, IRX2, PODNL1, CD109, TSPAN5, MEGF6, DCN, TACC2, MAMLD1, KCNK2, ARMC9, FOXL2NB, TWIST1, PTPRF, SNX2, MICU1, RUNDC1, AVPI1
Column: mmc2.xlsx-Expression-common_all-Differential_Expression-common_all

Genes (303): ZNF57, ZNF211, PCDHA2, DYNC1LI2, CERS5, MAP3K10, PCDHA4, SPACDR, NPR2, NEDD8, PGK1, CIAO1, PPIB, ADGRL3, TBL1X, PCSK1N, NDUFA7, CCNY, CRNKL1, PSME2, SNX13, NGLY1, TUBD1, H3C8, FBXO44, C2CD4B, H3C15, MTMR3, DET1, PFDN1, KANK4, KLHL34, NR1I2, ABCA8, EPB41L4B, SREK1IP1, TOB2, FOXP1, COX6B1, IARS2, CCDC152, ZBTB33, CAMLG, H1-3, KDM4B, CENPQ, ADAP1, GAD1, PPFIBP1, GOLPH3L, H4C11, KIF16B, TUBE1, PCDHA12, USP15, LGALS7B, MFSD8, CLDN14, TBC1D5, BRD2, ZBTB22, JAG1, CBX7, NSMCE3, FAM162A, LDAH, CHD3, MRGBP, FARP2, SLC43A1, KCNH3, MARK3, RRM1, RUMY1, PI15, BLOC1S5, KIAA1586, HOXA3, SYT14, PRKCH, KCTD3, AICDA, NAGPA, AS3MT, NOMO1, NDUFB3, EPHX4, H3C13, LSM6, PWP2, TYMP, NAP1L2, VPS16, UVRAG, RUSC1, GUCD1, PRORP, TIMM22, FMOD, RAD51, HSPA1L, KCTD5, POGLUT1, NIBAN1, CYP20A1, HDGFL3, HES2, COL8A2, CATSPERQ, H3C14, HDAC8, TNFSF12-TNFSF13, SCAND3, RNASET2, MYO18A, TRIM2, LEO1, GABARAP, BNIP3, ZBTB41, PEG3, BAIAP2L1, SLC15A3, IFT70A, CCT4, DTNBP1, PPFIBP2, RIGI, MAPRE2, KLHL15, STON1, CFD, DOLK, SLC36A4, RTN4R, REM2, PWWP2A, VPS4B, ZBED3, LGALS7, FAM13B, ASPRV1, PAPOLA, RABEP2, TOPBP1, PDE1B, TRIP6, ZNF433, SUB1, ADAT1, CACNB1, SPRR1A, PIGO, GLDN, PLD5, DAAM2, MYL10, H3C7, UQCRFS1, SLC25A11, ZNF512B, PHF1, ERAP1, PPP2R3C, PRIM2, BRCA1, MAP2K5, TAMALIN, NFIB, SP100, DZIP1, FANCI, OBI1, CDC37, DDIT3, PTGS2, SMARCD2, NLRP12, GRID2, H2AC4, ITFG2, SPAG8, NPC1, FBXO48, HSD17B6, PTPN18, NLRP7, GPRASP2, RTF1, RAB11FIP3, APLF, FANCC, ENO1, TRIQK, KANK3, PLEKHA5, FGF1, RNF123, FADD, CCIN, TRIM25, CEP78, H1-10, DNASE2, ADRA1B, CACNG6, SNRNP35, WNT10B, PLAAT2, MIF4GD, CYB5R4, CIDEA, RNASEH1, KHDC1, MBD3L2, STK32C, POPDC2, CIDEB, PCDHAC1, H1-4, LRP3, PIGA, ABCF2, BAGE3, CCDC89, PIP4K2B, TRMT10C, PAX8, TMEM8B, GORASP1, CLDN12, KANK1, HOXC13, KCNJ4, MTCL1, EEIG2, DOP1A, MPEG1, OTUB2, AKTIP, BBS9, INTS13, IGFBPL1, MLX, LTBP4, TMEM184B, CADM3, NUDCD2, ATP5MK, ARHGEF10L, GCSAM, JAGN1, CLEC6A, SMAD7, LRRC49, KDM7A, DUSP26, ANKRD22, THUMPD3, ATN1, DDB2, LRRC59, IQSEC1, GTF2IRD2B, UTP15, ZBTB6, TMEM120B, CXCL10, GATB, RACK1, TMEM39A, IHO1, SLC39A3, COX15, ABCB6, IFT80, LYPD3, HSPBP1, TMEM218, LRRC3, ZBTB10, SDHAF4, SMG6, POLA1, EI24, ARPP19, IFNGR1, RMP64, LGALSL, BMP2K, EIF1AX, APLP1, HSD17B8, NKAPD1, EME1, MIEF1, SOCS5, LSM10, PROC, EID2, TMEM244, ATP4B, GFM1
Column: mmc4.xlsx-Expression-unique_OSK-Differential_Expression_Analysis_Unique_OSK
Caption: specifically regulate the expression of ∼13% of the genes compared with OSK-iPSCs (Figure 4C) (**Table S3**)  Table S3. Identification of Pluripotent Cell Populations Specific Regulated Genes (Gene Expression Signatures) and of Pluripotent Cell Populations Specific DMRs (Methylation Signatures). Related to Figure 4For differential gene expression analysis of hES, OSK-iPSC, and AOX15-iPSCs, table contains sheets with significant genes exclusive of each comparison as long as sheets with significant genes shared in different comparisons. For differential methylation analysis of hES, P1-iPSC, and P2-iPSCs, table contains sheets with significant DMRs exclusive of each comparison as long as sheets with significant DMRs shared in different comparisons

Genes (650): BANF1, NIPA1, ZMAT2, BABAM2, CRIPTO, CEP104, RNASE10, SERF1A, CLDND1, RALGAPA2, UTP20, CEP164, SF3B4, TECPR1, FAU, ZDHHC15, ZXDC, CLP1, APLP2, GMFG, FARSA, TCEA1, WDR46, OGG1, SP140L, SHANK3, UBE2K, VTI1A, PDCL3, FSBP, ACP1, VWA8, VTI1B, PRSS53, PRRT3, DMXL2, MTFR2, SLC25A14, PDE8A, NRDE2, ADAM12, CCNK, CHAMP1, APOM, PCDH8, TXNL4A, ATP13A3, ALDH1L2, ASB3, CHCHD7, DCTN5, MINPP1, LRRN4CL, ATP8A1, AUH, RBM4, DRG1, TUT7, PLIN2, PAIP2, ZNF621, SLMAP, SUCLG2, COX6C, CDA, ACBD6, MYNN, CCNL1, LSM12, KRTCAP2, CSRNP2, IREB2, PARD3, ATP6V1G3, TTC4, ABHD17B, TNFRSF11A, GDF11, BRWD1, TSR2, NR4A1, GJC3, ZNF350, DAB2IP, C2CD4C, WNT3, RPLP0, LRRFIP1, CCNYL1, CLHC1, PDE2A, ZNF560, MYO1D, PPAN-P2RY11, RPL35A, EIF3CL, CCDC184, MAD2L1BP, GNL3L, NUFIP2, KYAT3, USP40, ZNF124, CSK, TSLIG3C, CEP19, XIAP, SUPT5H, MCRS1, ANKRD9, LY9, ACOT8, EXOC1, MED23, LRRC28, CDK7, ZNF75D, ZSWIM5, LGALS3, LBR, ERLIN2, RPS25, SMIM43, LMBRD2, POLR2B, MAP1B, CABYR, ZDHHC9, ZNF185, VPS36, ID1, POU4F1, OVOL1, SRSF10, ZNF384, NUMBL, DNAJC7, CNOT7, GTPBP4, DDB1, FUS, THAP10, RFPL1, PER3, USP2, SLITRK3, DUSP12, STAC, RNF4, CFAP210, POLH, MAZ, WDR44, PAFAH2, GGT1, XRN2, KPNA6, LYN, STK4, GPRC5C, MLYCD, ZFPM1, SUMO1, RO60, CC2D2A, TEX30, NDUFB7, ALYREF, GATAD2B, CST4, CDK9, CCDC22, SF3A1, ADGRL4, ZMYM5, HMGA1, TRPM3, MAGOHB, STAG2, STMN2, ERP27, PROSER2, INTS10, CPNE7, NLGN1, IDH2, MYO1B, IVD, SCAF11, LNX1, CSNK2A2, DCPH1, TNFSF15, PRKRA, CARNMT1, CFAP410, TGS1, CNOT6L, APH1A, AHSP, UBL4A, MTMR12, NPTXR, DCUN1D1, PSPC1, CSF1R, DHRS3, MRPL18, POMP, TMOD3, C1orf159, PCMTD1, SFR1, C19orf44, WDR91, FBXL8, UBE2J2, POLR2G, CCDC106, PAXBP1, CTU1, SERPINE2, MADCAM1, TRMT10B, SBF1, BUB3, CFTR, RFX5, GTF2I, LRCH4, IL15, GMPR2, AQP11, S100A10, SERPINF1, EGFLAM, GNAS, PTPN9, LPCAT4, WDR83, FNDC4, GNB4, STEAP3, WWC3, ATP5MC2, ZFC3H1, LDLRAP1, RRP8, DHX30, VOPP1, ZNF672, CPNE9, TRMT61A, MSH3, SLC15A4, EMD, CCAR2, TNNT2, TMEM163, CRBN, NUP188, ANKIB1, SLC4A7, RANBP3, CEP55, PHF12, CACNA1E, VASH1, PLEKHF1, SNTG2, TIMM23, RUVBL2, MON1B, MRPS28, SPOUT1, LZTFL1, MTCP1, BLOC1S4, CENPO, GRIP1, SRRD, PKD1, SLC35A1, EPB41L5, SMARCA1, SH3YL1, SON, NUDT5, MRPL14, SYCE2, RCE1, ZNF341, NUDT18, DNAAF1, COX17, AARSD1, COQ7, SEC14L4, KCTD17, ANAPC7, CEPT1, CNTNAP3, ZNF609, EXOG, SDR42E1, ECI2, ZSCAN25, PRY, B3GALNT2, SLC25A4, EML3, SALL1, ANKH, HAPSTR1, KBTBD2, SNRPD2, CELF3, PHLDA1, RBM39, CCDC14, SAT1, PHTF1, CCDC97, NME4, GALK1, VPS4A, ATP5F1A, TOR3A, DGCR6L, KLK6, GTPBP1, ARRDC4, SEZ6L2, NAA40, RCAN3, MRPS18C, DPP6, PFN2, C4orf33, SPRED1, GALR2, OPN3, CUL9, CHCHD1, NSUN2, ADGRB2, CHST12, HBA1, PTPDC1, SUCLG1, ALKBH1, UNC50, C1QTNF12, IFT52, TAPT1, VPS53, KRTAP19-1, ACADSB, RAMP3, ARL6IP6, PRELID1, SORBS2, DONSON, PREX1, MAPK9, PITPNB, ZC3H15, ERMP1, GCNT2, GPR162, TYK2, FBXL13, CEP63, ZFP30, KLHL26, METTL25, TYW1B, ORC4, SMG5, VMA22, CXCL16, NUBP1, RPE, VAT1, LRGUK, IRAK4, METTL27, HEBP2, C17orf100, ARF5, TMOD1, MRPL46, GCAT, CWC15, DNAJC18, METTL22, ALOX12, NEDD4L, LARP7, H4C6, PSMB4, COX7B, LCMT2, PCIF1, DMAC2L, CNNM4, TMUB1, SRRT, YWHAZ, FAM111A, LKAAEAR1, KLHL28, SLC16A2, PIP4P1, DSN1, TM9SF3, CENATAC, DTNA, MRPL9, BUD23, FPR1, LYPLA1, KBTBD4, KCTD12, RPL21, RPL26, BBIP1, ALKBH5, MAP7D3, RAB4A, LANCL1, OCRL, GK5, SAP30L, MB21D2, MCCC2, FGFR2, BTRC, RPL24, PPP4R3B, CNPY4, FBXW11, SDC1, UGCG, SELENOP, POLM, NKX2-2, ZNF429, USP5, SLC13A5, KLHL27, GAR1, IFT122, ABCA4, ASB6, EVI5, PRIM2, GNB1L, MSL3, ATF7IP, GFRA3, TMEM219, PROCR, LHX4, ZNF557, PSMB5, RIOK2, SLC31A1, SLC16A6, KDSR, B3GNT2, ARVCF, ZCWPW2, NBPF3, UBXN7, HEATR5B, EDNRA, MICB, LRP5, MRPL13, SNAPC1, ANKRD40, EGLN2, ZSCAN5A, ZNF823, FOXJ1, TIMM10, TUSC2, RHOBTB1, UTP11, C18orf32, PRDX2, RAE1, ATP6V0A1, CCL26, FEM1A, GHITM, MED12, UHRF2, DDX1, TYW3, PLCXD3, ETFA, INVS, NLRC5, RPS4X, FOXO3, EPS15L1, RPL30, DCLRE1B, HAND1, EDEM3, DPPA5, WIF1, ZNF517, HNRNPK, SETMAR, TF, BCAS2, MKLN1, NSA2, DPH2, CCNT2, NIP7, LLPH, DLST, LRRC37A, IL34, OSBPL2, BRF2, ROM1, ATE1, TSFM, SPOPL, TPRKB, THAP12, PDF, FNTB, ANXA9, PARG, IDI1, RUFY3, MBIP, RPS8, DPP9, SMC4, TMEM97, CDC14C, KIF2A, TSC22D3, MFSD11, SOCS4, MSR1, DAXX, CENPM, PIP5KL1, ZSWIM8, VPS18, LHX2, CNOT2, CPNE1, PPP2R2D, RBX1, ZNF688, KCTD2, POLR1C, MICU2, ISG20L2, WDPCP, PAQR3, ARL17A, KLK13, PSMD11, CERS2, IPO7, PDE5A, UCK1, NCOA5, NUDC, KLF4, PNPLA8, DDO, IRF2BP1, FOXQ1, C15orf40, C12orf57, SLCO4C1, FAM170B, ASF1A, HTR7, ZNF207, SPG11, ATXN1L, MSMO1, RUFY2, PSMB3, MSMP, FASTKD5, EIF2AK3, UBR7, FXN, RPS2, ARL6IP4, ZNF776, TM9SF2, MEIS3, PFDN6, PRDX3, EDNRB, B9D1, ZFP62, IL12A, VKORC1L1, EBAG9, CCDC124, TRIM26, IL17RA, FHOD3, TBCCD1, SMG9, HDAC7, COX16, BBLN, TAFA4, TMEM14B, NDUFA2, SPATA31C1, GULP1, SCT, HSD17B12, KCNN2, PRPF38B, MGA, MAT2A, SDC4, CFAP20, CHRFAM7A, DUSP22, DNAJC9, NAB1, ARHGEF3, MRPS23, NAGLU, PLXNA2, ZNF567, CPOX, PRKAB1, NUDT16L1, LAPTM4A, NSL1
Column: mmc4.xlsx-Expression-unique_AOX15-Differential_Expression_Analysis_Unique-AOX15

Paper: PMC7394916 (part 2 of 3)
